Paper: PMC8479922
Gene lists read by software from the paper's tables and supplementary files (Rummagene). Names were converted to human gene symbols, whatever the organism studied; row order is not kept.

Column: 13023_2021_Article_2020.nxml--Gene
Caption: overload are mainly non-HFE-related combined heterozygous variants. 1 case (3.13%) carried combined heterozygous HFE p.C**2**  Representative predicted pathogenic variants and allele frequency of HH included in this studyPolyphen-2HJVSLC40A1SUGP2DENND3HFE
Genes (5): HJV DENND3 HFE SLC40A1 SUGP2
